Paper: PMC13794564 (part 3 of 3)
Source: Rummagene, which extracts columns of genes from supplementary tables. Genes are given as human symbols even where the study used another organism, and not in the table's order.

Column: 12885_2026_16824_MOESM3_ESM.docx-0-Gene
Genes (16): HMOX1, GAPDH, PARP10, AKR1C3, TXNRD1, SQSTM1, GPX4, TTPA, RGS4, MMP13, PDK4, CAV1, SRXN1, MT1G, NCF2, SLC40A1
